Paper: PMC3091670
Gene lists read by software from the paper's tables and supplementary files (Rummagene). Names were converted to human gene symbols, whatever the organism studied; row order is not kept.

Column: 1471-2164-11-474.nxml--Fold_change_Pregnant_vs_Cyclic
Caption: Relative qRT-PCR was used to confirm microarray results. 5 genes of interest (OXTR, IDO, SPP**1**)  RT-PCR confirmation of microarrayOXTROAS2SPP1CXCL11IDO
Genes (5): CXCL11 IDO1 OAS2 OXTR SPP1

Column: 1471-2164-11-474-S1.XLSX-Table_S1-List_of_differentially_expressed_genes_between_pregnant_and_cyclic_animals_1_5_fold_change_in_expression_P-value_0_05
Caption: Microarray analyses revealed **1**  Additional file 1Table S1: List of differentially expressed genes between pregnant and cyclic animals (≥ 1.5 fold change in expression; P-value < 0.05, Benjamini-Hochberg MTC)  Click here for file
Genes (1631): ABCA6 ABCC3 ABCD3 ABHD1 ABHD2 ABLIM2 ABLIM3 ABO ABT1 ACE2 ACO2 ACSL3 ACSS2 ACTA2 ACTC1 ADAM23 ADAMTS18 ADAMTS2 ADAMTS3 ADAMTS4 ADAMTS6 ADAMTS8 ADAMTSL3 ADAR ADCY2 ADCY4 ADCY5 ADCY6 ADD2 ADGRB1 ADGRB3 ADGRE2 ADGRG7 ADGRL4 ADORA3 ADRA2A ADRA2C ADRB3 AFF1 AFF2 AGBL2 AGO2 AGPAT4 AGPAT5 AGRN AGTPBP1 AIF1 AIFM1 AJAP1 AK1 AKAP1 AKAP14 AKAP7 AKR1B1 AKR1C1 AKR7A2 ALAD ALAS1 ALB ALDH18A1 ALDH1A3 ALDH1L2 ALDH2 ALOX12 AMOT AMPD3 ANGPTL4 ANGPTL7 ANK1 ANKFY1 ANKRD1 ANO1 ANO4 ANO8 ANO9 ANXA1 ANXA13 ANXA2 ANXA8 APC2 APLN APOA1 APOL3 APOLD1 APPL2 AQP1 AQP8 AR ARF3 ARF4 ARG1 ARHGAP11A ARHGAP15 ARHGAP35 ARHGEF10 ARMC2 ARSH ART3 ART4 ARVCF ASGR1 ASIC3 ASPHD2 ATAD1 ATF3 ATF7IP2 ATIC ATP10A ATP1A3 ATP5MK ATP6V0A4 ATP6V1B1 ATP6V1G3 ATP8A1 ATP8B4 ATXN1 ATXN3 ATXN3L AVIL AZGP1 B2M B3GAT2 B3GNT4 B4GALNT1 BACH2 BASP1 BAZ1A BCAS1 BCKDK BCL11B BCL2A1 BCL2L11 BCL2L14 BCL7A BDH1 BEST1 BFSP1 BFSP2 BIK BIN2 BIRC5 BMP6 BMPR1B BMX BPI BPNT1 BPNT2 BRAF BRCA1 BRF1 BRWD3 BST2 BTC BTNL9 BZW2 C1QA C1QB C1QC C1QTNF2 C1QTNF3 C1R C1RL C1S C2 C3 C3AR1 C4B C5AR2 CA4 CA8 CABP1 CADM3 CADM4 CALCOCO2 CAMK1D CAMKK1 CAMP CAMSAP2 CAPSL CARF CASP1 CASP4 CASP7 CASP8 CASZ1 CAV1 CAVIN1 CAVIN2 CBLL1 CBR1 CBR3 CCBE1 CCDC191 CCDC6 CCDC68 CCDC73 CCDC80 CCL11 CCL19 CCL2 CCL23 CCL24 CCL26 CCL28 CCL3 CCL4 CCL8 CCN1 CCN5 CCN6 CCNB1 CCNB2 CCND3 CCR1 CCR10 CCR5 CCR7 CCRL2 CD163L1 CD180 CD1B CD27 CD28 CD300LF CD300LG CD302 CD40 CD53 CD59 CD69 CD79A CD81 CD84 CD86 CD93 CDA CDADC1 CDH1 CDH13 CDH16 CDH23 CDH24 CDH4 CDH6 CDH9 CDHR2 CDK18 CDKN2B CELSR1 CELSR2 CENPB CEP70 CERS6 CERT1 CFAP251 CFB CFLAR CFP CFTR CGREF1 CHD3 CHEK2 CHI3L1 CHMP5 CHODL CHPF CHRNA3 CHST15 CHST2 CIITA CKAP5 CKMT1A CLCNKB CLDN1 CLDN10 CLDN12 CLDN23 CLDN3 CLDN4 CLDND1 CLEC11A CLEC12A CLEC14A CLEC2D CLEC4F CLEC6A CLEC7A CLEC9A CLIP4 CLK3 CLMN CLSTN2 CLXN CMTM4 CMTR1 CNN1 CNOT9 CNP CNTFR CNTN4 CNTNAP1 CNTNAP2 COBLL1 COL12A1 COL18A1 COL1A1 COL1A2 COL24A1 COL27A1 COL3A1 COL5A3 COL9A2 COLEC10 COX4I2 COX6C COX7A1 CPA1 CPAMD8 CPE CPM CPNE2 CPNE5 CPT1C CRABP1 CRABP2 CRAT CREB1 CREB3L4 CREB5 CREM CRHBP CROT CRTAC1 CRTAP CRY1 CRYAB CRYL1 CRYM CSAD CSDC2 CSF1R CSNK1G1 CSPG4 CSRNP1 CSRP2 CTHRC1 CTNNAL1 CTSB CTSC CTSS CTSZ CUBN CUL4B CUX1 CXCL10 CXCL11 CXCL9 CXCR4 CYB561 CYB5R3 CYBB CYGB CYP26A1 CYP26B1 CYP2C18 CYP2C8 CYP2J2 CYP2R1 CYP39A1 CYP4V2 CYTH4 DAPP1 DAXX DCAF5 DCDC1 DCDC2 DCK DDAH1 DDC DDR1 DDX19B DDX3X DDX47 DECR2 DEGS1 DENND2A DENND2D DGKI DGKQ DHRS4 DHRS9 DHX58 DIAPH3 DIMT1 DIP2C DIPK1B DKK1 DLAT DLG2 DLGAP5 DLK1 DLL4 DLST DLX5 DLX6 DMD DMTF1 DNAAF11 DNAH10 DNAH9 DNAI1 DNAI3 DNAJA1 DNAJC5 DNAJC6 DNASE1L3 DNASE2 DNMT3L DOC2B DPP4 DRC10 DRC11 DRC2 DRD1 DSE DTNA DTX1 DTX3L DUOX1 DUSP11 DUSP15 DUSP4 DUSP6 DYRK3 DYRK4 ECE2 ECRG4 EDN3 EEF1A2 EEF1B2 EEF2 EEF2K EFNA1 EFNB3 EGFL8 EGR1 EHD4 EIF2AK2 ELAPOR2 ELF2 ELF5 ELMO2 ELMOD1 ELN ELOVL2 ELOVL6 EMB EMCN EML2 EMP1 ENC1 ENO1 ENOX2 ENPP2 ENTPD1 ENTPD3 EPAS1 EPB41L4B EPHA7 EPOR EPS8L3 EPSTI1 EPYC ERAP1 ERAP2 ESM1 ESR1 ETNK2 ETV1 ETV2 ETV4 ETV5 EVI2B EXTL1 EYA3 F2 F5 FABP3 FABP5 FADD FAM76A FAM81A FANCD2 FANK1 FAP FAR2 FAS FASLG FBN2 FBP1 FBXO16 FBXO33 FBXW9 FCER1G FCGBP FCGR1A FCGR3A FCN1 FCRL1 FERMT3 FGD2 FGF1 FGF10 FGF18 FGF9 FGFBP1 FGFR1 FGFR1OP2 FHL1 FHL5 FJX1 FKBP10 FLNA FMO2 FMOD FOSL1 FOSL2 FOXA2 FOXA3 FOXQ1 FOXS1 FPGT FREM3 FRMD4B FRRS1 FSCN1 FST FUNDC1 FUT1 FYB1 FZD10 GABARAPL1 GABRQ GADD45A GADD45B GADD45G GAL3ST1 GALNT17 GALNT18 GAREM1 GATAD2B GBP1 GBP2 GBP3 GBP4 GBP6 GBP7 GC GCA GDA GDAP2 GDF10 GDNF GFAP GFRA2 GJA5 GJB1 GJB2 GJB3 GJB4 GJB6 GK GLI1 GLRX GLS GLYR1 GMFB GMPR GNAT1 GNGT2 GNMT GOT1L1 GPATCH4 GPBAR1 GPC2 GPC4 GPD1L GPHA2 GPLD1 GPNMB GPR137C GPR153 GPR21 GPR34 GPR50 GPRASP3 GPRC5A GPX2 GRAMD1C GRB14 GRB7 GREB1 GREM1 GRHL1 GRIK1 GRIK2 GRINA GRIP2 GRK5 GRM2 GRM8 GRP GRTP1 GSS GSTA2 GTF2B GTF2IRD1 GUCA1A GUCY1B1 GXYLT1 H1-4 H2AC1 H2AC18 H2AC6 H2BC13 H3C6 H4C2 HACD3 HCN1 HDC HEG1 HELZ HEPH HERC5 HERC6 HES1 HES2 HES4 HEXB HHIP HIF3A HIGD1A HIGD1B HK2 HLA-A HLA-DMB HLA-DOA HLA-DRA HLA-G HLCS HMG20A HMGB3 HOMER2 HORMAD1 HOXA3 HOXB2 HOXB3 HOXB4 HOXB5 HOXB6 HOXB7 HOXB8 HOXB9 HOXC10 HOXC6 HOXC9 HOXD12 HPN HPS4 HRC HSD17B12 HSD17B14 HSD17B6 HSH2D HSPA4L HSPB8 HTATSF1 ID1 ID4 IDO1 IER3 IFI16 IFI35 IFI44 IFI44L IFIH1 IFIT1 IFIT2 IFIT3 IFIT5 IFITM1 IFITM3 IFITM5 IGDCC4 IGFBP1 IGFBP2 IGFBP5 IGSF10 IGSF9 IL13RA1 IL15 IL18 IL18BP IL1B IL1RN IL27 IL2RB IL7 IL7R IMPACT INA INCA1 INHBA INHBB INSL3 IPO4 IPO5 IRAG2 IRF1 IRF3 IRF5 IRF6 IRF8 IRX3 ISG15 ISG20 ISLR2 ITGA7 ITGAE ITGAM ITGB3 ITGB8 IVNS1ABP JADE2 JAG1 JAM2 JCAD JDP2 KANK1 KCNA2 KCNA6 KCNB2 KCNE3 KCNE4 KCNIP4 KCNJ16 KCNJ2 KCNK12 KCNK2 KCNK7 KCNMB1 KCNMB4 KCTD15 KCTD17 KDM5C KDSR KHDRBS3 KIF18A KIF22 KIF25 KLHDC8A KLHL15 KLHL20 KLHL21 KLK10 KLRB1 KLRF1 KMT2A KREMEN1 KRT10 KRT17 KRT18 KRT19 KRT6A KRT7 KYNU L1CAM LAG3 LAIR1 LAMA4 LAMP3 LAP3 LARS2 LAX1 LAYN LBH LBP LBX1 LDHC LGALS12 LGALS3BP LGALS8 LGALS9 LGI1 LGI2 LGR4 LHFPL2 LHX6 LIFR LIMK1 LINGO1 LIPA LIPG LITAF LMCD1 LNX1 LOXL4 LRATD2 LRP4 LRP6 LRRC17 LRRC23 LRRC25 LRRC3 LRRC4C LRRFIP2 LRRN1 LRRN2 LRRTM1 LTK LY6E LY6G6C LY75 LY86 LY9 LYN LYNX1 LYPD1 LYPLAL1 LYSMD2 LYSMD3 LYZ MAD2L2 MAFB MAGED2 MAGEE2 MAGEF1 MAGEH1 MAGI3 MAOB MAP1B MAP2K6 MAP3K8 MAP6 MAP9 MAPK8IP1 MAPRE1 MARS2 MASP1 MAST1 MASTL MAT2B MBTPS1 MCAM MCCD1 MCHR1 MCL1 MCM10 MCOLN1 MDFI ME3 MEFV MEOX2 MEST MFNG MGAT4A MGAT5B MICAL2 MICB MLEC MLKL MLPH MMD MMD2 MME MMP11 MMP20 MNDA MOCOS MOCS1 MOGAT1 MORC3 MORC4 MOV10 MOXD1 MPEG1 MPPED2 MPZL1 MREG MRGPRF MS4A7 MS4A8 MSI1 MSI2 MSMO1 MSR1 MST1R MSTN MSX1 MT-ND3 MTFP1 MTHFD2 MTHFR MTR MUC1 MX1 MX2 MXD1 MXRA8 MYADM MYD88 MYH11 MYH7B MYH9 MYL9 MYLK MYO5A MYOC MYOM3 MYOT MYOZ3 MYPN N4BP1 NABP1 NAIP NAMPT NANOS1 NARS2 NAT1 NAV2 NAV3 NCAM1 NCDN NCF2 NCF4 NDFIP2 NDST3 NEDD4 NEDD4L NEDD9 NEFH NES NEU1 NEXN NFATC1 NFATC2IP NFE2L3 NFIB NFIL3 NGFR NIF3L1 NKG7 NLGN3 NLRC4 NLRC5 NLRP3 NME7 NMI NNAT NOCT NOG NOL6 NOS2 NOS3 NOTCH4 NOVA2 NOX5 NPAT NPBWR1 NPNT NPPC NPR3 NPTX1 NPY NPY1R NRP1 NRTN NSD3 NT5C3A NTF3 NTF4 NTNG1 NTNG2 NTS NTSR2 NUCB2 NUP160 NUP88 NUP93 NXT2 OAS1 OAS2 OASL OCA2 OCLN ODF1 OGDH OGDHL OGFRL1 OGN OLFM1 OLFM2 OLFML1 OLR1 OMD OPTN OR4B1 OR4D1 OSGIN1 OXTR P2RY12 P2RY14 P2RY6 P3H4 PABPC1 PABPC4 PADI1 PAFAH2 PAK6 PALLD PAMR1 PAPSS2 PARM1 PARP12 PARP14 PARP3 PARP9 PATZ1 PCDH1 PCDH12 PCDH7 PCDH9 PCDHA6 PCDHB5 PCDHGA8 PCK2 PCLAF PCNT PCTP PDCD1 PDE5A PDGFB PDGFRA PDGFRL PDXK PDYN PECAM1 PECR PELI2 PER3 PFKFB1 PFKFB3 PFKFB4 PGS1 PHACTR1 PHACTR2 PHB2 PHC3 PHF2 PHF21B PHLDA1 PHLDB2 PHLDB3 PI3 PIGG PIGR PIGZ PIK3C2A PIK3R1 PIM2 PIP PIP5K1B PITPNM2 PKIB PLA2G2A PLA2G4A PLAC8 PLAGL2 PLCB3 PLCG2 PLCH1 PLCL2 PLD1 PLEKHA4 PLEKHA5 PLEKHA7 PLEKHB1 PLEKHB2 PLEKHH1 PLEKHH3 PLIN2 PLK3 PLPP7 PLSCR1 PLVAP PLXNA2 PLXNB3 PMAIP1 PMEPA1 PML PMVK PNPT1 POFUT1 POFUT3 POLD3 POLH POLK POSTN PPA1 PPARG PPL PPM1J PPM1K PPM1L PPP1R16B PPP1R1A PPP1R3F PPP2R2C PREB PREX2 PRF1 PRND PRR15L PRR5 PRRG4 PRSS22 PRSS8 PSMA2 PSMB8 PSMB9 PSME1 PSME2 PSMF1 PSPH PTBP3 PTCH2 PTGES PTPN5 PTPRE PTPRO PTPRT PTPRZ1 PTX3 PUDP PUM3 PYCARD PYCR1 PYY QPRT QRFPR QTRT2 RAB19 RAB2B RAB32 RAB33A RAB34 RAB37 RAB3B RAB3D RAB40C RAB7B RAB8B RABGAP1L RACGAP1 RANGAP1 RAP2A RAP2C RASAL1 RASEF RASGEF1B RASGRP2 RASL10A RASSF1 RASSF9 RB1 RBBP6 RBFOX1 RBMS3 RBP4 RDX REEP5 RELN RERG RET REV1 REXO1 RFK RFLNA RFLNB RFX3 RFX5 RGCC RGS17 RGS2 RGS20 RGS22 RGS5 RHBDD1 RHBG RHEB RHOBTB3 RIBC1 RIBC2 RIGI RIPK3 RIPK4 RNASE1 RNASE12 RNASE6 RNASEL RNF114 RNF141 RNF152 RNF183 RNF19B RNF31 RNF7 ROBO3 ROBO4 ROPN1B RORB RORC RPL18 RPL34 RPL35A RPL3L RPL4 RPS10 RPS17 RPS19 RPS3A RPS4X RPS6 RPS7 RPS8 RRAD RRAGB RRM2 RSAD2 RSPH1 RSPO1 RSPO2 RTL5 RTN2 RTP1 RTP4 RUBCN RUNDC3B RUNX1T1 RUNX2 S100A12 S100A2 S100A6 S100B S100G SAA1 SAE1 SAMD11 SAMD4A SAMD9 SAMSN1 SAR1B SASS6 SAT1 SBK1 SCARB1 SCD SCIN SCLY SCN11A SCN1B SCO1 SCUBE2 SECTM1 SELENOT SELL SELP SEMA3A SEMA3F SEMA3G SEMA4A SEMA5B SERGEF SERINC2 SERPINA1 SERPINB11 SERPING1 SERPINI1 SERTAD1 SERTAD4 SESN2 SESN3 SETD7 SFT2D2 SGCD SGPP2 SH2D4B SH3BGR SHANK2 SHC2 SHCBP1 SHISA5 SIGLEC1 SIGLEC5 SIKE1 SIX1 SKIL SKOR1 SLAMF6 SLC10A6 SLC12A2 SLC15A1 SLC15A3 SLC16A1 SLC16A11 SLC16A13 SLC16A14 SLC16A2 SLC16A7 SLC16A9 SLC1A1 SLC22A16 SLC23A1 SLC25A13 SLC25A15 SLC25A19 SLC25A27 SLC25A28 SLC25A3 SLC25A30 SLC25A40 SLC25A5 SLC26A4 SLC27A2 SLC2A1 SLC2A3 SLC2A4 SLC30A7 SLC34A2 SLC35D3 SLC36A2 SLC37A3 SLC38A1 SLC38A3 SLC38A4 SLC38A6 SLC39A2 SLC40A1 SLC44A4 SLC4A9 SLC51B SLC5A1 SLC60A1 SLC66A3 SLC6A1 SLC6A12 SLC6A6 SLC71A1 SLC7A11 SLC7A2 SLC7A3 SLC7A5 SLC7A8 SLC7A9 SLCO2A1 SLCO2B1 SLCO4C1 SLIT2 SLK SMIM3 SMN2 SMOC1 SMOC2 SMPD3 SMPDL3A SMPDL3B SMPX SNAI2 SNTB1 SNX25 SOAT1 SOCS1 SORCS1 SORD SOSTDC1 SOX18 SOX4 SOX7 SOX8 SP100 SP110 SP140 SPA17 SPATS2L SPC24 SPDEF SPIB SPINT2 SPOCK2 SPP1 SPPL2A SPRY1 SPRY2 SPRY4 SPTBN2 SPTBN5 SPTLC2 SRC SRCIN1 SRD5A1 SRPX2 SSR3 SSTR1 SSTR2 ST3GAL6 ST6GAL1 ST6GALNAC3 STAC2 STAG3 STAT1 STAT2 STEAP1 STK17A STK17B STK3 STK33 STK38L STK4 STN1 STOML1 STOX1 STRIP2 STX11 STYK1 SUDS3 SULF1 SVOP SYDE1 SYK SYNJ2 SYT7 TACR3 TACSTD2 TAGAP TAGLN TAP1 TAP2 TARS3 TBC1D19 TBC1D25 TBL1Y TBX4 TC2N TCEA3 TCF12 TCF15 TCF19 TCF7L1 TCP11 TDRD7 TEK TEKT2 TENT2 TENT4A TENT5A TEX12 TF TFAM TFEC TFF3 TFRC TGFB1 TGFB1I1 TGFB2 TGFB3 TGFBI TGFBR1 TGM2 TGM3 THBS1 TIE1 TIMD4 TIMP3 TIMP4 TIPARP TIPE1 TIPE3 TLCD1 TLCD4 TLE3 TLE5 TLR3 TLR7 TLX3 TM4SF1 TM4SF5 TM6SF2 TM7SF3 TMBIM4 TMBIM6 TMC5 TMEFF2 TMEM106A TMEM106C TMEM132A TMEM132B TMEM132C TMEM40 TMEM45B TMEM64 TMEM87B TMPRSS2 TMPRSS6 TMTC1 TNF TNFAIP3 TNFAIP6 TNFRSF10A TNFSF10 TNFSF13B TNFSF15 TNS1 TOR1AIP2 TPBG TPD52L1 TPM2 TRAK2 TRANK1 TREM2 TREX1 TREX2 TRIB1 TRIM14 TRIM16 TRIM21 TRIM25 TRIM26 TRIM34 TRIM38 TRIM5 TRIM54 TRIM6 TRIM9 TRMT10C TRMT13 TRPA1 TRPC3 TRPC4 TSHZ2 TSKU TSNAX TSPAN1 TSPAN18 TSPAN7 TSPYL5 TTC3 TTLL1 TUBA4A TWF1 TXNRD1 UBA1 UBA7 UBD UBE2J1 UBE2L6 UBXN10 UGCG UGT1A3 UNC45B UNC5B UNC93A UNC93B1 UROC1 USHBP1 USP18 USP2 USP25 USP34 UTRN UVRAG UXS1 VAV3 VCPIP1 VIL1 VKORC1L1 VNN2 VSIG4 VSNL1 VSTM1 WARS1 WASF1 WFDC1 WFIKKN1 WNT11 WNT2B WNT5A WNT6 WTIP XAF1 XCL1 XIAP XPO1 XRN2 YARS1 YTHDC2 ZBP1 ZBTB16 ZBTB33 ZBTB34 ZC3HAV1 ZCCHC2 ZDHHC2 ZFP91 ZFPM2 ZFYVE1 ZHX1 ZKSCAN7 ZMYND10 ZNF219 ZNF350 ZNF367 ZNF516 ZNF536 ZNF608 ZNF619 ZNFX1 ZNRF3 ZP2 ZPBP2 ZSCAN12 ZSCAN9
